Paper: PMC7371697
Source: Rummagene, which extracts columns of genes from supplementary tables. Genes are given as human symbols even where the study used another organism, and not in the table's order.

Column: 41467_2020_17336_MOESM8_ESM.xlsx-Integrated_K-S_Database-Kinase_accession
Caption: Supplementary Fig. 3A, B; Supplementary Methods. Activity landscapes of pathways and kinases (Supplementary Data **5**)  Supplementary Data 5
Genes (361): VRK2, HIPK2, MOS, MAP4K4, TAOK1, FGFR3, RPS6KA2, MAP3K13, INSR, SRPK1, CDK3, BTK, CDK6, AKT2, MAP3K6, DYRK1B, CDK5, CHEK1, CSF1R, TBK1, LMTK2, CSNK1G1, CILK1, EGFR, FGFR1, HCK, MAPK11, MET, NTRK3, PIK3CA, LATS1, PAK6, STK38L, NEK9, LIMK2, MAP4K5, NEK4, FASTK, CSNK1G2, SCYL2, CASK, NEK2, PRKACB, WEE1, MAP3K3, RPS6KA1, PRP4K, PRKCB, MARK4, PRKCD, ZHX2, CSNK1G3, PIM2, CAMK1, CSNK2A1, CLK1, BCKDK, CDK8, RPS6KA3, NRBP2, BMP2K, PRKD3, DMPK, STK25, MYLK, PXK, PDGFRA, LCK, ULK3, CSNK2A2, IRAK4, CLK4, CHUK, GSK3B, PRKAA1, NLK, MAST2, MAP3K8, MKNK1, ULK1, CDK18, RAF1, SIK2, CDK1, DYRK1A, SNRK, PRKACG, PRKCG, MST1R, EPHB1, DAPK1, STK4, MARK1, STYK1, NEK3, MARK3, ACVR1B, TTBK2, CDK14, PINK1, STK33, FRK, CSK, PIM1, MASTL, PLK3, CDK19, CAMK2G, PRKD1, AAK1, NUAK1, NUAK2, SYK, HIPK1, CLK3, PRKG2, LATS2, DAPK2, IKBKE, BMX, MAPK7, STK38, NTRK2, JAK3, WNK4, CSNK1D, GRK6, CDK2, STK10, CDK9, AKT3, CHEK2, CDK12, PRKDC, CDK4, TEC, MELK, ROCK1, AURKC, RIPK1, SGK1, FLT3, MAPK3, EIF2AK1, PASK, SMG1, CDK11A, TP53RK, IRAK3, MAPK6, WNK3, PHKG1, CAMKK1, DCLK1, MKNK2, ERBB4, MAP2K6, PTK6, PLK2, MAP3K14, PRKCI, CAMKK2, EPHB2, PRRT2, SGK3, BMPR1A, TRPM7, MAPK4, IRAK1, GRK2, PDIK1L, RPS6KA4, GSK3A, MAPKAPK3, PHKG2, ROCK2, MAP3K21, FER, PRKCE, TXK, LRRK1, CLK2, PAK4, JAK2, FGFR2, STK39, CAMK2B, FGFR4, EPHA2, BMPR2, RIPK3, MARK2, PIM3, MATK, MAP2K1, CDC7, MAP3K9, MAP3K7, DDR2, UHMK1, MAPK9, ABL1, PTK2B, CAMK1D, IGF1R, MAPKAPK5, WNK2, CSNK1E, CDK17, MAPK1, RPS6KA5, PRKCZ, CDC42BPB, TNNI3K, DAPK3, PBK, MAPK10, STK11, SCYL3, BRAF, DYRK4, FLT4, KIT, MAP3K2, IKBKB, PRKAA2, SGK2, MAPK14, LYN, STK36, ATR, PRKG1, OXSR1, TTBK1, MAPK15, CDK7, PDK2, ILK, YES1, TTK, CAMK1G, CAMK2D, MAP3K11, NEK11, ARAF, LIMK1, CDK13, FYN, MYO3A, PLK1, CAMK4, PKN1, RPS6KB1, MAP2K7, ZAP70, MAP4K3, WEE2, CDK16, MAPK13, PRKCA, SIK1, MAK, EPHA3, DYRK3, PKD1, MAP3K10, ERBB3, MAPK8, NEK6, MAP2K3, BRSK1, ABL2, ATM, BRSK2, AURKB, GRK5, PDK1, AURKA, NTRK1, SLK, KSR1, EIF2AK4, WNK1, PAK3, STK24, MAP2K2, NEK1, BMPR1B, STK16, DYRK2, FGR, TESK1, FES, MAP3K1, CDKL3, CSNK1A1, SCYL1, STK40, CSNK1A1L, MAP3K19, CDC42BPG, EIF2AK3, EIF2AK2, NRK, HIPK4, TYRO3, TRIB3, KDR, PRKACA, VRK1, PRKCH, TGFBR2, TGFBR1, MAP4K1, AKT1, SRC, PAK1, MYLK2, RPS6KB2, PRKCQ, PIK3R4, MTOR, MAPK12, RET, EEF2K, TNIK, ITK, NPR2, ERBB2, PDPK1, PIK3CG, MAP3K4, MAPKAPK2, PLK4, TYK2, STK17A, RIPK2, ACVR1, PTK2, MAST1, TNK2, CDC42BPA, PDGFRB, CDKL5, PNCK, TLK1, BUB1, SRPK2, EPHB3, CAMK2A, STK3, PKMYT1, MAP3K5, MAP2K4, ALK, TESK2, PKN3, JAK1, PRKD2, LRRK2, PAK2

Column: 41467_2020_17336_MOESM8_ESM.xlsx-Integrated_K-S_Database-Mapped_kinase_Mapped_kinase_gene_name
Caption: Supplementary Fig. 3A, B; Supplementary Methods. Activity landscapes of pathways and kinases (Supplementary Data **5**)  Supplementary Data 5
Genes (359): MAPK4, BMP2K, NTRK2, CSNK1A1L, PRKG1, WEE1, PRKAA2, CDK2, DAPK3, PKN3, CDK5, WNK3, MOS, CHEK2, MAP4K3, ULK3, EPHB1, PDK1, MATK, MAP2K3, MAP3K11, SGK2, PINK1, LYN, MAPK15, CASK, RIPK1, AKT3, PIM1, PLK4, PTK6, MAP2K1, ULK1, PKMYT1, MKNK2, BRSK1, NEK1, MAPK12, CHUK, CSNK1D, MAST2, PAK3, NTRK1, STK38, EPHB3, SIK1, CDK17, PDPK1, RPS6KA4, EIF2AK4, HIPK4, IKBKB, PIM3, CDK9, MOK, CDK1, CDK18, ALK, PRKD1, CDKL3, RET, PTK2B, TYRO3, SLK, STK16, ERBB4, AKT2, CDK16, TGFBR2, TEC, TP53RK, PRKACA, TLK1, CDK14, SRPK2, CSF1R, CAMK2D, RPS6KA5, OXSR1, PRKCE, SRPK1, CDK8, GRK2, CAMKK2, PASK, RAF1, HCK, DDR2, ILK, MAP3K5, WEE2, IGF1R, MAPKAPK2, ARAF, MKNK1, EPHA2, MAP2K6, PIK3R4, ACVR1, PRKCG, CSNK1E, MAPK13, BRSK2, PRKACB, VRK1, MTOR, PHKG2, WNK2, FGFR3, NPR2, AURKB, ZAP70, NUAK2, CSNK2A1, MAPK6, CDC42BPG, PRP4K, AURKA, MAPK10, MAP2K7, CHEK1, CAMK2A, GSK3B, CSNK1G1, WNK4, MAP3K13, NEK2, LIMK2, STYK1, CSNK1G2, MAP3K7, MAPK9, YES1, GRK6, MASTL, CDK7, CDK3, MAPK8, PRKD2, MAP3K6, PAK4, DYRK3, BMX, NEK4, MAPKAPK3, LATS2, TTBK2, NRBP2, NEK3, PTK2, CDC42BPB, PRKACG, TNIK, ITK, LIMK1, MAPK11, MST1R, ROCK1, KDR, MAP3K3, PBK, STK39, LRRK2, BMPR2, CAMK1, IRAK1, DYRK1B, MAP3K10, RPS6KB2, GSK3A, VRK2, STK40, FLT3, EGFR, CLK3, ACVR1B, EPHB2, FRK, RPS6KA1, MARK1, MELK, PRKDC, AKT1, STK36, CAMK4, FGFR4, RIPK3, FGFR2, PLK3, MAPK7, CDK19, SIK2, BMPR1A, SNRK, FES, SRC, MAP3K9, FASTK, STK33, INSR, SGK3, EIF2AK3, MAPK3, CSNK1G3, BCKDK, CLK4, CSNK1A1, WNK1, RPS6KA3, NLK, LMTK2, MAP2K2, MAK, DYRK2, RIPK2, MYLK, PHKG1, FLT4, TRPM7, IRAK3, SMG1, BMPR1B, TESK1, STK25, STK4, CDKL5, STK11, CDC7, FYN, MYO3A, ATM, DAPK2, RPS6KB1, EIF2AK2, NTRK3, PRKCZ, DAPK1, KIT, PDIK1L, MAPK14, CILK1, EEF2K, MAPK1, AURKC, ROCK2, CDK6, HIPK1, MARK3, JAK1, CDK11A, SCYL1, SYK, SCYL3, NEK11, ABL1, STK3, MAP3K21, MARK2, DMPK, PAK6, MARK4, MAP3K4, TNK2, TESK2, EIF2AK1, MAP4K1, DYRK4, STK10, CAMK2B, TGFBR1, PIM2, HIPK2, PRKCQ, PDGFRA, PRKD3, JAK2, TAOK1, MAP3K8, MAP3K19, CLK2, MAP3K1, MAP4K4, CDK4, STK24, CAMK2G, SCYL2, FER, CSNK2A2, TRIB3, SGK1, TTK, MAP4K5, PRKCD, MAP3K14, PRKG2, PRKCA, CAMK1D, NRK, PIK3CG, ABL2, PRKCI, MAST1, JAK3, LCK, TBK1, STK38L, MAP3K2, TTBK1, FGR, LATS1, PRKCH, PDGFRB, DCLK1, PRKCB, IRAK4, PLK2, UHMK1, DYRK1A, CDC42BPA, BRAF, BUB1, PAK1, STK17A, PLK1, IKBKE, CAMKK1, NEK9, MYLK2, PIK3CA, PAK2, CDK13, PDK2, PXK, PRKAA1, LRRK1, EPHA3, GRK5, CLK1, ERBB2, TNNI3K, RPS6KA2, PNCK, KSR1, AAK1, CAMK1G, PKN1, ATR, MAP2K4, ERBB3, CSK, FGFR1, MET, TYK2, CDK12, NEK6, MAPKAPK5, TXK, NUAK1, BTK

Column: 41467_2020_17336_MOESM10_ESM.xlsx-P-site_outliers-Gene_names
Caption: from the same pathway context in particular cell lines (Fig. 3a, b; Supplementary Data **7**)  Supplementary Data 7
Genes (1900): SENP3, CD84, FLNC, HORMAD1, DOK2, SLC9A1, FAT1, HOXC9, KIAA1549L, PLD5, STAM2, DSTYK, NF1, PRKCE, EFNB2, KRT1, MYO10, COBL, LIN28B, EPHB4, TMEM164, RBBP6, PLA2G4A, LIG1, HCK, IKZF4, SLC8A1, NUP153, NACA, GLIS3, TSC22D2, CASZ1, RIC8A, HAP1, UBR5, SPAG7, IRX5, KIT, CBFA2T3, METTL16, VCY, CKB, NKX2-1, PSMC6, METTL18, ARHGEF11, KIF16B, DDB1, SEMA4D, DOCK6, SLC1A4, AMT, DMXL2, ZBTB7C, ATRX, SON, FMN2, SEC24B, AHNAK, TNRC6A, YES1, SASH1, MIS18BP1, PAK1, LRPAP1, NKD1, ORC1, OXTR, BEAN1, TIAL1, POU2F3, RNF213, KLHDC7A, GREM1, SASH3, GPR15, INPP5D, PNPT1, GINS4, XRCC4, SOX3, KMT2C, UTF1, SOS2, RHBDF1, MEPCE, HBS1L, PHACTR1, PLEKHO2, SNX17, PROX1, AKR1C3, FNDC3A, MILR1, WDR17, IFITM3, SUDS3, EMG1, DDX5, PRKAR1A, IKZF1, GTF3C4, IGFBP3, KIF26B, C1orf35, FOXI1, FRMD4B, PROM1, BRWD3, PLIN5, CTNND1, CAMSAP1, DHX58, PAFAH1B3, PROSER2, EVL, GOLGA4, SLC7A4, TMEM100, C2CD2L, TACC1, CAVIN1, EXOSC10, WWC3, LZTS1, ABR, DMTN, SYTL2, SLC6A15, UBN1, FGD4, MITF, DCP1B, RBM15B, NPY1R, SPECC1, MISP, TSHZ3, CBFB, C10orf71, MAPK7, ADGRL2, EPB41L2, PGR, RARS1, LMOD1, SOAT1, LRBA, CLN6, OSBP2, JMJD1C, NDE1, IL20RA, AHCYL1, DPYSL3, VAV1, POU3F2, LPP, ZNF250, PAICS, ANK2, TNFRSF19, KCTD3, FCHO1, RASSF7, ZFR, IVNS1ABP, KPRP, VDAC1, NGFR, CUL4B, DDR1, ZNF469, CTCF, ERMAP, DCP2, DLC1, RUNX2, SGIP1, DDX20, PLEKHA7, WDR44, SLC12A2, COPA, EPHA2, DDX54, SOX7, MTDH, GCHFR, RASSF1, ZNF185, MACF1, UBN2, TGFBR2, FSD1, ACTR5, ANKFY1, VWA5B2, PSMA2, MN1, SYBU, KIF1A, PTPN11, EZHIP, CREB5, VRK3, RILP, RHBDF2, SLA, SCARF1, FMN1, ARHGEF2, INTS3, CACNA1B, LARP1, NEDD1, RASGRP2, NOS1AP, CHGB, UFL1, KMT2A, DCLK2, NFYA, GPN1, MARCKS, OSBPL11, TRIP10, ZNF521, ITPKB, ZNF391, ARL6IP6, SUSD5, PHF23, IK, SALL1, FCHSD2, CWC22, STAG2, SRRM3, BCL7A, PRRC2A, MAP4K3, ARL6IP4, FOXO3, LCK, LIAT1, HMGCS1, CAMSAP2, TLN2, NRK, PEAK1, CCDC61, FFAR2, ATAD2, IL2RG, DLL3, MYBBP1A, SYNM, PJA2, AMACR, SCG3, PGM1, HDLBP, SGPP1, NEDD4L, GTPBP1, KRT5, VPS26B, PGRMC1, PSTPIP1, PRKD1, ARHGAP5, WAS, MICALL2, TNS1, RIPOR2, CALU, TANC1, FAF2, GPRC5A, MSX1, NFKBIE, CEP192, TMEM237, LDLR, DTNA, NAV3, HECTD1, PTPN14, SACK1H, MGA, PRKCB, RGCC, CSNK1E, HPS5, CARM1, NIT2, RPL23A, TASOR, ABT1, EPB41L4A, NUCLEOLIN, CTSD, NDRG1, GNG2, SPRR3, SCARF2, TP53BP1, STAG1, SLC7A6, ZSCAN25, PRKD2, TNS4, RAB11FIP1, NHSL3, SLC16A6, PTBP1, AGAP3, STIM1, SCML1, PLEKHG4B, FBXL13, HSPH1, DEF6, ZEB1, CDAN1, AUTS2, ERBB2, SLC66A2, TJP1, RAB43, GRHL3, RBM39, ZEB2, ALK, NFATC2IP, SHB, VCAN, STMN3, CASK, RALGPS2, SPRR1A, SYNE2, SYTL1, ZFP3, SRSF10, BCAR3, PTPN12, TNK2, IER2, ORC3, ANXA5, FHL1, PCDH1, BAG3, PRPF38A, ATP13A1, ZC3H7B, KRT10, RASSF8, PTPN7, TRAPPC8, MTA3, BCR, CDK12, KLRG2, HNRNPA3, SIL1, MYL9, MAGEB2, EIF4EBP2, DCBLD2, CDKN1B, FOXP1, TPD52L2, MAP1A, CLK2, NR2C2, ZNF787, LSM14A, FAM131B, CNOT1, ADGRG6, CARD11, MX2, KAT5, ARHGAP9, KRT8, STXBP5L, CYSLTR1, CD2AP, RASGRF2, MELK, BAIAP2, NEDD4, C2CD4D, TNS3, TMEM131, DDHD2, PCDHGC3, PREX1, KHDRBS1, WDR87, ACADM, CASP14, NACAD, BARHL2, SYNPO2, UBA1, SLC38A3, SALL4, FAM133A, GRAMD1B, SF3B2, AKAP12, NHERF2, PTS, PTPDC1, SIPA1L1, ZFYVE28, LATS1, RPL4, PCIF1, KRT23, LATS2, NECTIN2, STAT6, L3MBTL2, ZAP70, FMR1, VAPA, ARHGAP42, H4C1, FAM91A1, ITGB1, SHC1, DOCK5, ZBP1, CXorf49, BUD31, RPL6, NIPBL, FAM219A, CD5, SUCO, EIF4B, GRAMD1A, ATG16L1, KRT18, BCLAF1, PSMC1, CTTNBP2NL, LRRFIP1, RALBP1, TRAPPC10, KIZ, FGFR1, INPP4A, PTPRN2, SCAF11, SORCS3, AKR1B10, TACC3, MAPK12, MAP3K6, SF3B1, ARPP21, HSPA4, EP300, CELSR3, LPXN, SLC4A4, LANCL1, RAD50, CACNA1A, NCAPH2, STX1A, KIF4A, CLMP, PADI2, POLR2I, ASXL3, LRRC41, MAP3K2, CADPS, ANKRD34B, CLDN2, ARFIP1, VIL1, DLG3, GPR137B, ARHGAP6, COX16, TOM1, ATL2, LMNA, PTPRJ, PLEKHA6, RICTOR, MGME1, MYOF, SERINC1, CCDC77, RBBP8NL, ZC3HAV1, EDC3, PLEC, ZC3HC1, APC, NEFL, FLG, UBAP1L, PRP4K, CDC42SE2, PRKG1, HIRA, HSPA9, DCTN3, EXPH5, ELOVL5, EIF3B, WNK2, PCYT2, ANXA2, HSPB1, POF1B, COL6A6, OSTF1, RPL23, HJURP, SOX5, ZC3H12C, HBZ, PTPN3, PLEKHA2, UBA2, RPL18A, L1CAM, VAV2, MCM3, EML4, NAV2, CBX5, SFXN1, WNK1, SHROOM4, IKZF2, ZNF460, KCNB2, PDE10A, NUCKS1, ARHGAP39, PHF20L1, TRNP1, FBXO42, ERBB4, SAV1, TNS2, MPP7, RRP1B, MUC1, NUDT15, GFI1B, EZH2, TMEM230, PHACTR4, RALGAPA1, SRSF4, UBE2O, JCAD, YEATS2, PDLIM7, PLEKHA4, GTF2E1, GRIP2, CENPC, SNX18, DCTN4, TAF9, USH1C, SYTL5, LIMCH1, ETAA1, ATG2B, EMC2, CDH12, ATXN2L, DNMT1, ERICH3, MTCL1, FSBP, PRKG2, SHANK1, HNRNPA2B1, RAVER1, SLCO4A1, SELPLG, RPS20, MET, THUMPD3, JAG2, VAPB, CD3G, EPHB2, KIF19, PRKAB2, ZNF592, OTUD7B, ESS2, C9orf40, FAT2, ZBTB5, TMEM26, LDHB, CRYBB1, HIRIP3, MAP7D1, POP4, C1orf226, ZNF385B, MAMLD1, EFTUD2, BTF3, SARNP, CDC42EP1, ACTR3, NCAM2, TESK2, EPS8L3, PALM, TJP2, TMX4, CTPS1, ARMCX3, DCXR, MLANA, STAT5B, VGF, CDV3, C2CD2, PAK3, MAP7D2, ARHGAP23, SH2B3, FGFR2, BIN2, USP36, WDFY4, RELCH, PARP12, ZNF638, RPSA, ARHGAP20, RUNX1T1, DIAPH3, PTGDR2, FLNA, ARHGEF12, MAGED2, KCNMA1, ARHGAP32, ARAP1, PAX8, RNF168, UTP15, CARD9, SPICE1, PER3, ARHGEF5, ISL1, HEATR3, CFAP97, TIAM1, RFTN1, STAT5A, KIF1B, TRPS1, SAFB, SH3KBP1, SORBS3, CAT, DNAJC7, PLEKHG3, RPL8, SNX8, MGLL, TRAP1, DBNL, SPTLC1, TIPRL, MX1, TBXT, PAGE4, PHC2, BICC1, ARHGDIB, DIP2A, FAM171A1, GPR143, GRHL1, DEPDC1, MADD, AKAP13, TJP3, TARS1, TRIM25, ACTN1, DNAJC8, BUD13, GCLC, HM13, HIC1, MPP1, PPP1R12A, CRIP2, BCL6, PHYHIPL, IFIH1, RELL1, STK33, CUX1, SLC9A3, TNFRSF8, HECW2, SYT4, MAP2K2, GREB1, TMEM123, ABI2, ABL2, BASP1, STX4, APEX1, MVB12B, DNAJB11, CD101, LRCH2, SLC4A2, LDB3, WASL, ARPP19, RBL1, ULK1, PHACTR3, GYPA, CDH11, HNRNPUL2, PEX13, SCAF8, SOX10, PDZK1, TGM4, PDS5B, SIK3, TRIM36, FRMD6, TXNRD2, TMEM169, ARHGAP35, TAOK1, KIAA1671, ELP3, ATIC, ZC3H18, SRC, SCG2, HMCN1, PTGES3, ARHGAP15, CEBPE, SEC16A, SQSTM1, GNA13, INSYN2B, TIAM2, CAMKK2, LIMD1, AFDN, CCPG1, SIN3A, CHN1, SH3PXD2A, ESAM, DEF8, MTFR2, RPS16, ZCCHC8, NTSR1, ERRFI1, HNRNPD, F5, SPON2, ERC1, RPL27A, SETX, PPP1R1B, IFRD1, STK11, CLDN18, ACAP2, KRT80, MUC5AC, CCDC8, CENPU, FHDC1, ARHGAP29, PIN4, TRIM29, BRIX1, HASPIN, RHBDL2, ATP2B1, NUFIP2, PARP1, TNFRSF11A, RALGAPA2, PTPN13, MICALL1, SAP30, SARM1, RAB11FIP5, NR4A2, CFL1, TMEM132C, DNAJC21, NSMF, TSPYL6, NXF3, RBM14, ZFPM2, UBE3A, RAPGEFL1, MORF4L2, MAP1B, LRP2, ERBIN, INCENP, DBF4, SULT2B1, DCDC2, NUP188, DISP1, PARD3, PSMD12, TRAFD1, TG, CBLB, MAML1, MYO1F, NHS, PLCH1, CASP9, ENO1, DLEU7, CNOT12, HNRNPM, ZMAT4, VPS50, LDHA, RTKN, ATP7A, ENAH, TSC2, CLDN1, STK17A, DCLK1, NRP2, GIT1, ATP2B4, POLR2A, EMC1, RAPGEF2, H1-10, FAF1, EPB41, SLC26A2, BLVRB, ABL1, FOXC2, LAT2, LRRK2, SLC2A4, PDCD6IP, MCM3AP, ANXA13, PDXDC1, ZFP90, ZNF609, SCEL, SYN3, CTNND2, PITX2, ARHGEF17, TTK, MANEAL, NNAT, BTN3A2, IFIT5, LONP2, RIMS2, TFAP4, SNTB1, LIMK1, C16orf54, PRICKLE1, HAUS6, SEMA5A, NASP, WRNIP1, PTPRB, ATP8B2, ADD3, PTPRC, PKN2, PARVA, IQCE, RUNX1, ABLIM1, PRKD3, RBM26, ANAPC2, PALLD, EVPL, WDR1, SEC31B, OXSR1, LYN, BICD2, SPEG, HOOK2, ARAF, ENPP1, FOXO1, PAG1, CCNT2, SEC62, NXT2, DYSF, ZBTB33, CRKL, ZC3H13, SIT1, SPAG9, REPS1, ANKRD63, GIGYF2, REL, PAIP2B, YWHAE, CEP170, FILIP1, FAM120A, WDR36, SMPD3, RAC1, CCDC6, TRIM2, DNAJB6, SMG9, CALML3, PPIL2, CTTN, TRIO, NAV1, PHLDB2, MARVELD2, EEPD1, ZBTB46, KLF11, GLI1, EIF4G1, BMX, FARSB, PRUNE2, EPS8, RBL2, BRD8, ARHGAP22, SRSF6, ITPA, ARHGEF26, CASP2, ANTXR1, CSNK1A1, ECT2, PLCB4, ALDH18A1, MSH6, TBX2, EFNB3, PIGR, PCDH9, SCAF1, IFIT3, AK2, HEATR5A, BRSK2, GPRIN2, ANK3, HNRNPR, PRPF8, NDUFB9, CLIP1, ZNF24, NCOR1, ZNF318, ALDH1A2, PCGF1, DSG3, KCNH2, MYADM, ABCB1, EDAR, RRAGC, ZFYVE16, SLC20A1, MAP4, PPM1H, IL2RB, NCS1, POLDIP3, DNMT3B, PARN, STX1B, ANLN, MTSS1, SATB1, SMC3, CREBBP, RBM15, ARHGDIA, RAB44, S1PR3, MCPH1, NRROS, CASKIN2, DTL, HMGXB4, DMD, PHF19, IL37, GCG, ACSL5, CD2, TBL1X, BLM, BBX, ARK2N, CLIP2, SHROOM3, CIC, PKLR, ITSN1, RASAL2, NDRG2, NEDD9, ARHGAP45, TLK1, KANK1, TSPAN10, OAS1, PKP2, SPRR2A, KRT17, RPS6KC1, DAPK1, PATL1, DYRK1A, IDH1, HEY2, SYVN1, COBLL1, WEE1, CKMT1A, ANK1, TRAT1, LYSMD2, CRMP1, XRN2, PTK2B, RAB34, PLEKHG2, SRFBP1, CD109, ZFC3H1, SPART, DRP2, GPRC5C, GSTP1, PCM1, SF1, MAP2, STARD8, BCL9, DNM1, SAMHD1, KIF22, GCC2, RIPK4, NAP1L1, PABPC4, ASAP1, FAT3, USP19, GATA6, TMEM221, GLE1, CLCC1, ZNF423, CCND3, ADRA1B, CISD2, ATAD1, ERGIC3, COL14A1, ZDHHC5, NSFL1C, USP15, PPFIA3, CAPN13, ZSCAN26, SIGLEC6, C2CD5, TBC1D8B, CIAPIN1, SRSF2, MRPL22, GSTZ1, GMPS, TSC22D3, CEP131, INPPL1, GNE, LSP1, RPL18, PTPN18, MAGEB6, IRS2, EMD, RIPK2, PPP1R1C, TCOF1, GATA3, ARHGAP12, DYNC1LI1, CLCN6, PANK4, GATA1, DSG2, RORC, XPC, SUGP2, GAS2L1, MED16, HIP1, SIPA1L3, GART, NSF, DEPTOR, MARK3, PRPF38B, NMI, JHY, MAPKAP1, RPS6KA1, DENND5A, RAPH1, S1PR4, TSEN2, PCBD1, FOXP4, PDLIM1, ESF1, TBC1D9B, EIF6, RPS9, SLC17A5, MUL1, ACTR10, SIX6, CDH1, ANKRD30A, TRIM24, KRTCAP2, TTN, NCOR2, MIER1, KLC2, RIPOR1, HNRNPA1, IFI16, MKI67, TESPA1, SPTB, ZNF106, GUK1, MYH14, IRS1, GREB1L, TRIM33, IL6, RBM42, LARP4, DHX9, AXIN2, HGS, DOK4, ECPAS, TNFRSF10B, SMC4, CAPZB, DUT, JAKMIP1, DYNC1H1, AVEN, ZNF101, AGL, TC2N, BMS1, PDE4D, DOK1, AKAP6, RBM6, VIM, PEBP1, AHNAK2, PTCH1, TXNRD3, KDM3A, MIER2, TBKBP1, MIDEAS, SF3A1, RANBP9, CCT8, MAP3K21, SNTB2, SAMSN1, MAP3K11, ROCK1, ESYT2, HACD3, SULF2, ATP5F1A, SAMD4B, NOS3, NFATC4, RGS10, PIK3AP1, TFG, CTR9, DNAJA3, IRF5, SETBP1, FARP1, PTK6, MAEA, PALMD, MTCL3, SPN, CCDC86, NDC1, SIRPA, TRIM71, ESYT1, PPP6R2, PCNX3, SEMA4B, RAD23A, IPPK, SH2D3C, SH3BP5L, CEP170B, MYO1E, SHF, PALM3, CA8, RASIP1, HEATR6, STX16, KRT20, PKP4, ARHGEF28, ZNF34, FIZ1, CEP43, CCDC85A, MRPL55, NUMA1, ERG, RPH3A, LMO7, HDAC2, SRSF1, CNP, CLASP2, TUT7, TBX15, EIF4A1, ZNF217, MEP1B, RPS10, BTK, H2BC5, ATF7IP, RPL31, PCLO, NCAPG, DAAM2, MYO1D, PRR36, CCDC120, UBXN2B, MARK2, ALDOA, OCLN, BAIAP2L2, KANK4, NOB1, GRB2, PPP1R1A, TAOK3, WDR20, DDX6, FCHO2, ERP29, EPB41L3, HNRNPL, DZIP1, CBX3, PLEKHA1, MBD4, UPF1, AXIN1, SRRM2, ZNF148, NAA15, LEMD2, GPHN, HUWE1, DPM1, MICAL1, BRD4, CD44, NAMPT, ARCN1, RPTOR, ZFP91, DBNDD2, EPHB1, PPL, AFAP1L2, ANKRD39, EPB41L1, SCAMP2, BLTP1, PTDSS1, KIAA1549, TLK2, PLCG2, ARNT, KLF16, ABCC4, ANKHD1, XPNPEP1, HLA-A, BRPF1, CDH10, RBM12B, SPTBN2, ATP5PD, DOCK4, FUBP3, SYN1, CHD5, CCAR2, RAB7B, GON4L, KIF21B, SIGIRR, SSH2, MRTFA, SLC6A6, ITPR3, RAP1GAP, SGK1, STON1, ARHGEF18, CLNS1A, ZNHIT6, SNAI2, TOM1L2, DENND4A, PKM, MRGBP, ECM1, SNRK, ZNF579, MAP9, GAPDH, ARHGAP27, STIM2, NFATC2, HSPA5, ATP10D, RASA1, CCDC88A, PRKDC, CDC6, LIMA1, SLAIN2, SP140, NEK9, LCOR, FGA, KIFC3, CAST, TCF4, GOLGB1, PAX7, TMPO, SRGAP1, PDE4C, PGK1, SACK1B, TFIP11, SACK1F, EIF5B, RBM20, TPI1, ACACA, SRSF11, DLG1, BOD1L1, RPL7L1, SZRD1, PRPF40A, KIF1C, CLTRN, RANBP2, CYSRT1, DUSP6, AP1AR, NCAPD2, TFCP2L1, PFKFB3, CHRM3, FAM169A, SDCCAG8, MPLKIP, GPRIN1, KIF12, ZMYM4, CDS2, CSRNP3, BSN, ZDHHC18, TRIOBP, PRRC2B, CLTC, CCR1, ZNF652, KIAA1191, RUNDC3A, SART3, GRAMD2B, TCF3, ADGRF5, MST1R, RIPOR3, MAPK4, IL1RAP, SRSF7, FLNB, ZNF326, TMEM163, MVP, GSDMD, PSEN1, STAG3, ZNF316, SSH3, SERPINB1, PPIL4, RAI1, ACIN1, TIA1, SHANK2, HOXB13, FILIP1L, EFS, PIK3R2, USP6NL, SORBS1, RCSD1, OXR1, RAB3IP, STK10, ORC2, CARMIL2, SYNCRIP, BARHL1, DNTT, ATN1, WTIP, TSHZ1, LIG3, EIF2AK3, PTBP3, ASCC3, IPCEF1, ARID3A, SLC37A2, EPN2, TGM2, AMOT, MEFV, LAMTOR1, RBM33, IL1R1, ROBO1, DENND1C, SYNPO, KRT84, BRDT, GSE1, NELFE, TRPC6, DDX42, NOS1, PCYT1A, PIK3CD, FGD5, OSBPL6, LRFN4, LYST, ZBED2, ANKS1A, SLC20A2, DNAJB1, DOK3, ANXA1, MAST4, SEC63, ZNF512B, NEFM, ACBD5, ARFGAP1, REPIN1, BTBD10, AMD1, PTK2, BNIP3, SDCBP, CHEK1, HBE1, MLIP, PRCC, POLR3A, DACH1, XRCC5, CRACD, SLC16A7, RBIS, ZNF750, SHTN1, KIF18B, EPB41L4B, NR6A1, NTRK1, MCM5, SND1, TSHR, CLDN6, MLLT11, BORA, RBM45, MDC1, SH2D4A, NUP62, HEMGN, DST, SPDEF, RAN, EHD4, THRAP3, FOXC1, SPP1, NUB1, MFHAS1, KIAA1217, MCFD2, MYLK, TRA2B, MEAK7, EEF2, GAB2, PSD2, SCP2, GDI2, MTOR, VPS29, PCDH11X, NRCAM, HLA-F, TAF8, AJUBA, CTNNA1, SPRR1B, EPB41L5, MYH9, FKBP15, AMER2, PGRMC2, DEK, CSRP3, TMF1, CTNNA2, ISCA1, ZNRF2, CARD10, HIPK4, USP24, GP1BB, PTPRK, SRSF9, UNC5CL, HIVEP3, TIMELESS, OLA1, JPH3, EME1, DDI2, NAB2, SOX6, DHX36, SAMD4A, GAS2, TRIM28, CAMSAP3, ARHGAP30, LGALS4, STARD10, XRCC1, FNBP4, PPP1CB, KDM5C, KCTD20, NKX3-2, ARHGEF38, SH2D2A, N4BP3, IWS1, DOCK2, MAPRE2, EIF3D, DENND4C, RCN2, RASAL3, DNAJB2, MIGA2, MUS81, MYCBP2, CD33, DGKZ, EIF3I, FOXF1, PARP4, SYTL3, REXO2, OPHN1, DLX6, SLAMF6, LEO1, CENPF, SLTM, PPFIBP1, AHSA1, EPN1, DCX, TAMALIN, VCP, STXBP1, PKP3, SRRM1, CACNA1H, LAD1, HSPE1, EIF4H, SPTBN1, PPP4R3A, CDK6, ACLY, TNFAIP3, RNF123, BIRC6, COX4I1, PAK2, CIRSR, NUAK1, GBE1, PSD3, COL5A2, SLC6A14, VDAC2, SLC26A3, NR2F1, NCAPH, ELK3, PDE5A, HIC2, CA2, BIRC7, NOC2L, KIRREL1, VCL, SRRM4, TNFRSF17, CCDC136, SORT1, SH3PXD2B, HTATSF1, CCNL1, DAB2, NEFH, ARID1A, BCS1L, RPS27A, NUCB2, VANGL1, YIF1A, SEMA4C, MAPK13, MAK16, PPP2R3A, DICER1, NPM1, NECTIN3, FOXO4, PIK3C2A, TBC1D5, HNF4A, PDLIM5, FIGNL2, MUC17, HOPX, NIBAN1, NFKB2, PVALB, CDC5L, VEPH1, RTEL1, NPDC1, TRIP12, ITPRID2, PODXL2, SALL3, KRT15, RIMBP2, NES, ARHGEF16, GPCPD1, VGLL1, ZNF239, FBXL5, C11orf96, MLPH, CLIC6, SPRY1, SLC39A3, PITPNC1, BCAR1, CHGA, LZTS3, CHMP3, SUB1, PLEKHA5, ENC1, PRPH, DDX18, ALPK3, CHAMP1, RANBP3, VDR, CSTF1, CREB3L3, KAT2A, MAP6, ARHGEF40, NSMCE3, RALY, CDC42BPB, DOCK8, MYO9B, MTUS2, GFPT1, DISP2, PPP3CA, NHSL1, SPRY2, SERINC5, NIPSNAP2, LST1, NCKAP5, FUBP1, TGFB1I1, RLF, GTF2I, IGF2BP3, OPTN, ZNF589, YAP1, APBB1IP, ITGB4, DNTTIP2, BLTP3B, TOE1, FYB1, FGFR3, NCAM1, KLC3, CCDC138, DCBLD1, GRAP2, LRATD1, NCK1, NBN, ARG2, PRDM8, SNRNP200, TBC1D23, GAB1, MPRIP, ARHGEF7, WAPL, GFPT2, SIM1, APOBR, MED12L, MEF2D, RPRD2, MUC12, TENM3, KSR1, ZFHX3, MYO18B, DSP, NCBP1, UVSSA, ALDOC, TANC2, TACC2, MAPT, MYO1A, HERC1, INSM1, OSMR, HOXC4, MAP7, RGS18, NPIPB6, GOLGA5, PBK, CCNO, C1orf116, MOSPD2, PCK1, IFNGR1, ABCF2, PRAM1, NFATC3, C6orf132, ING1, CLGN, MFF, ATXN2, SORBS2, RSF1, BABAM1, EGFR, ARHGAP4, ARRB1, HELB, CLASP1, CRIM1, KRT19, CDK9, NHSL2, BAIAP2L1, CBL, DCAF1, SMTNL2, SUPT20H, LIME1, PPIG, RBM10, RCN1, VGLL2, PDZD2, SMIM1

Column: 41467_2020_17336_MOESM10_ESM.xlsx-Protein_outliers-Gene_names
Caption: from the same pathway context in particular cell lines (Fig. 3a, b; Supplementary Data **7**)  Supplementary Data 7
Genes (1061): CSTA, ARFIP1, FOLR1, STOM, ESR1, GUCY1B1, HBG1, HOXC9, TYW5, GAS6, TCF12, CD5, MYO1G, BIN2, SKAP2, ABCB5, CST7, DHX58, GNG2, EMILIN2, DLL3, TMEM63A, ZNF665, PLAAT4, DOCK1, LST1, MEIOB, ATP6V1C2, VMP1, ERO1B, PXMP2, PRG2, NINJ2, GZMA, ETV3, EGFL8, COL3A1, DCT, MAP7, MMGT1, HOXA5, EIF2S3B, SYT11, S100A9, PRSS22, VPS54, CLTRN, ANKRD34B, CLSTN1, ASB4, TUSC1, MMP1, TMEM132A, DPY19L3, FXYD2, ATP1A3, SOCS2, HBZ, PLEKHM1, PLA2G6, FBLN2, ZNF468, STX18, SOCS3, CXCL12, SORCS2, CCDC14, HEATR6, JAM3, VGLL1, HOXA9, FSTL1, NIPAL3, PDLIM5, F13A1, ARG2, PCGF3, TRMT6, SPCS2, GIMAP5, SERPINA10, RNASE2, SSR1, SCN5A, SRGN, DPPA3, ACBD5, TMEM14C, DNAJB5, EFEMP1, TESMIN, NFKBIA, BCL2L15, APOOL, VDR, FGFR2, PAFAH1B1, KCNJ5, SELENBP1, HEMGN, DOLK, ITGB2, ALPG, SLC37A2, TMBIM6, SSH1, ITGB3, SOX10, PSCA, A2ML1, FGA, ZNF567, ZNF331, ADGRF1, ANO8, L3HYPDH, RAB38, FBXO17, ZCCHC24, TMEM100, FANCF, OFD1, ENPP2, SPRR2F, LDOC1, ZNF507, CTSK, DDX43, HBQ1, ZNF114, RASSF6, EFNB2, ABI3, MAML3, CNOT3, SPTY2D1, DOCK4, LRRN4, PTPMT1, HP1BP3, HBE1, HLA-A, ERG, LRRC31, KRT31, PTPN6, PPIF, PAGE5, UBASH3B, PPARG, MVB12B, ARHGAP24, MAP1LC3C, RAB3IL1, BST1, SMOX, STXBP1, SQSTM1, CDT1, MTHFS, AOX1, DLL4, ULBP3, CCSER1, ITPR2, PDZRN3, PDE5A, PORCN, CLPTM1L, CARD10, OPA3, PIGA, SELENOK, FBLN1, UGT2B7, TBC1D16, FBN1, NELL2, GIMAP1, ABCC6, SARAF, ZFYVE16, CEP72, ZSWIM4, NEK1, SBSN, LRRC8E, BRDT, MAGEB2, KCNJ13, HSPBP1, GZMH, CST4, TPI1, HSD17B1, SEMA4C, KRTAP3-3, SH2D2A, GATA3, CASZ1, LZTS1, PAAF1, DNALI1, SYN3, SPPL2B, AGPAT3, GPM6A, ENTPD4, COL6A3, SLC14A1, CD14, NKX2-1, PPM1D, ELFN2, MUC20, STX11, PLXND1, MT1X, STK38L, H3C15, NGFR, TMPPE, G0S2, PLEKHA5, SMIM1, MYL4, TMEM128, GSDMA, KRT4, ATF3, SLC38A3, PMP2, KCTD12, SOX4, ZNF385B, SERPINA1, DTWD1, OCIAD2, ZNF888, HSH2D, CNTNAP1, PCK1, CNTROB, PRMT6, ZNF610, IFT88, PAK6, SPTA1, S100A8, SMPX, CYP19A1, EVA1A, FSCB, NBEA, VPS41, CERS4, JADE1, GNA15, FOXF1, AGXT, GPM6B, IL1RAPL1, SLC25A39, AMT, EVPLL, MYBPH, PCNX1, ZNF527, CNNM1, VMA12, ERVMER34-1, ABHD12, ERLIN1, STEAP4, KRT28, ZCRB1, TRIM9, CEACAM6, MT-CO3, IRAG1, PTPA, NLRP7, CD3E, INSIG2, CFAP263, SORBS1, BTRC, MUL1, RRAGD, DNM1, ACKR2, CLDN6, ATP6V1B1, FREM2, DDC, PLCE1, SIGLEC6, POSTN, ZAP70, SEMA6A, GATA1, PROSER3, DCBLD2, SDAD1, AP5M1, F5, GFM2, MAP1A, RPH3A, VPS50, CALML3, PALMD, IFT140, SPANXN4, CALCB, FFAR2, IL1A, VASN, MUC5AC, NPW, SUGCT, VAPB, XAGE2, NID2, CTNNB1, CBX4, LYST, SAMD4A, CAPN6, OLFML2A, DDO, HPCAL4, PRKAB2, ESAM, SUMF1, CYBB, SLC34A2, APOBEC3G, THBS3, MYSM1, MAGEA11, DERL1, PLCXD3, MFSD12, MCFD2, MOGS, TMX1, NCEH1, RFESD, EML1, KIF2B, PPP2R3B, FGF19, DPYSL5, HINFP, TMX3, DGUOK, KLHL24, LCLAT1, RALB, PPFIA2, LPCAT1, DEGS1, SOS2, KRT75, RSPRY1, CRYBB3, RCAN2, CLPTM1, DSG4, EID2, GLIS3, TXNDC9, COLEC12, CARD16, CCNE1, PDZK1, CWC25, ASPRV1, COL15A1, MEX3A, MON1A, CARD14, ANKRD33, ELMOD2, POGLUT3, PTPRS, C1S, TRIB2, SDS, ATP2C1, DEAF1, MAPK14, RCSD1, ADAM10, SYTL5, PCDH9, KIAA1549, MAPT, MAOA, H2BC14, DNAJC6, ABCG1, RBFOX1, GAL3ST1, CT47A1, MGP, VGF, HLA-DRB4, ALOX5AP, STARD3NL, GTPBP10, RNASE4, FXYD6, PRB2, BATF3, NR2C1, RPS6KB1, PRODH, CDH2, CST1, CD93, GALNTL6, NGRN, MAGEA10, PARP14, SAE1, PADI2, CST2, ACTA2, THSD7A, MUC4, SLC25A24, ZNF589, ZNF654, A2M, RNASE1, HBD, FBXO44, PROX1, CCND2, LCP2, RABGAP1L, FAM169A, IFT52, B3GALT5, OBI1, TGFBR2, HTRA3, TYR, GGCX, HAL, CEP85, PTGDR, GYPA, DKK1, SLC5A3, EIF2B4, TRIM34, RELL1, PGRMC2, EBI3, SLC1A4, RHOJ, KIF3C, TRAM1, VDAC1, PDE4C, BAAT, TRIM62, AP3M1, GFAP, HLA-DPB1, ETFB, AKR1B15, SPATA2, FAM151A, IL1B, ZBED8L, PI16, TICAM1, ST6GALNAC3, HOPX, HLA-DPA1, ESM1, PRR3, TEX264, HLA-DRB3, GPANK1, AP5B1, SEC61A1, CLCA1, APOO, SPTB, ENDOD1, CECR2, PRDM8, DSC3, ALOX15B, GAS1, ISL1, SGMS1, MPO, RCAN3, BMP2, SPON2, BCAP31, TRIM71, IFT46, VSTM2L, RUSF1, IL37, IGFBP7, S100A1, LRRC8C, FNDC3A, SCAND1, DDX49, ERBB2, SLC26A6, ITGA7, ITGB7, CRYBB1, ARID5A, MLIP, CLK3, TYROBP, ABCG5, BATF, CD7, SNAP23, C17orf78, SBSPON, CCL15, VWA5A, CYP24A1, GAP43, MTCL3, SLC25A13, PLEKHG4, AMER2, NTS, CLDN18, ASRGL1, CLIC3, RAB19, SMAD5, CLIC2, SPART, CASP14, COL14A1, HOXC12, SLC25A40, IRF5, MPV17L2, FBP2, NDC1, ID2, PDE4DIP, LIN28B, IL36G, PPBP, MAP3K7CL, ZNF480, FBP1, TNFRSF18, IVL, KRT34, ACTL8, BEX1, NDRG3, IL1R2, CBFA2T3, ARHGAP23, ERICH3, CDCA4, ENPEP, DAPK1, ROGDI, SMARCAL1, FGD3, FGB, CA14, GPC4, NAPSA, PIGS, CACNA2D2, BNIPL, MT-ND4, CA9, S100B, VWDE, HIPK3, FOXL2, THBS1, AZU1, PKMYT1, PGAM2, TYRP1, SLC25A32, ANXA13, BIRC3, CARD18, FRZB, CHGB, STIM1, CSF1, ALPI, PAQR8, MSMP, SMTN, SPRR1B, PRF1, FMOD, CERS2, SH3BP2, AMD1, TCF7, APBB1IP, NDNF, POU2F2, DTNBP1, SIT1, SPCS1, TPD52L1, ACBD4, HYAL1, GZMB, SLC52A3, CARD6, RGS14, UGT1A6, MOXD1, PRTN3, ATP1A2, TBCB, OXA1L, TNNI2, SLC25A17, NCAM2, PYCARD, RDX, MYL6, ZNF677, HLA-DRB1, CSRP3, PTGDS, OLFML3, TMEM186, ERVH48-1, AMBP, CST5, CPS1, SNCA, GUCA2B, PLAU, ZNF414, NKD1, NXF2, VPS26A, PRAME, SLC75A1, ALB, BIK, DPP4, TPM1, TSKS, ZNF84, MT-CO2, GCG, RTN2, GPNMB, PRELP, NCLN, HIC2, LRCH2, HACE1, CXCL8, LRRC15, KIF23, SHISA2, RORC, ELANE, CRMP1, CLEC2B, ATG5, GPRASP2, ZDHHC2, SLC25A1, NHLRC3, TANGO2, RNF130, HLA-DRB5, IRX5, TLR2, SAMD4B, ALK, KRT5, GFPT2, SIRPB1, NSMCE2, TNNC1, YOD1, SVIP, IL2RA, CHRDL1, CD34, ST6GALNAC4, BAX, F2, PAPLN, HSPB7, ARRDC3, MCM8, BRWD1, BCAP29, C15orf40, POMC, HIVEP2, OGFRL1, MEFV, SCN4A, DMXL2, TMEM147, ELOVL5, ARHGAP22, STK36, GRHL1, JCHAIN, DAD1, MAF, CADM3, DHRS2, STT3A, CALCOCO1, MTFP1, PTX3, CNTNAP3B, ABLIM1, LMO2, MSX1, YY2, SLAMF7, FIZ1, TMEM63C, ADAMTSL2, KRT16, EPHB6, NUP210, ADAMTSL4, RAPGEFL1, BRIP1, SERPING1, FKRP, PAGE4, RARRES2, GLYATL2, ADGRG6, SCG3, CLU, BDNF, TTC3, MNDA, MINK1, GREB1L, TMPO, PRKD1, YDJC, SIAH2, COPZ2, ATP2A2, FGFR4, SPARC, REG3A, SDK1, NATD1, TNFRSF10C, PER3, CA8, CYRIA, DISP1, FYN, VNN1, GLCCI1, FABP2, HLA-B, DCDC2, KLK11, TNFRSF8, ADGRF5, VAMP7, C2orf68, SERPINA3, HM13, NR6A1, CD40, HPS3, BPNT1, CPNE4, ACP5, KMT5B, SUSD2, OR4K3, SCEL, CDH12, ITIH5, STK17A, DCX, CTSW, FOXC2, SLC39A7, SERPINB4, DISC1, ENPP3, CCN4, TIMM29, TNC, CAMKK1, TNFSF13, SLC22A11, ARHGAP45, DMXL1, SLC7A4, UGT1A4, TUBGCP4, MYO1C, EPHA8, TCP11L2, GIMAP7, FGL1, RARRES1, UGT2B17, SLC49A4, TMEM41B, TFF2, YAP1, SYNPO2, AIF1, L1TD1, SNCG, ACOT7, IL20RB, CALML5, LANCL2, BNIP1, PRPS1, SOAT1, ENTPD6, ALG1, H1-3, MMP2, LRRC75A, SLMAP, USE1, ATP5IF1, PHYHIPL, PVALB, CES1, SPRED1, SGCD, GRAP, HOXC8, CD55, LGMN, TRPV4, ATAD5, HMGN3, WIF1, KRT14, LAMP3, KCNQ1, CALB1, PCSK1, ADA, PADI3, PKNOX2, TMEM63B, BTNL8, CYSRT1, TLR3, FAM135A, NNAT, ALOX15, NOXA1, IRF4, CPZ, MFSD11, HRC, PCP4L1, TGFB3, GP2, ZNF493, EZHIP, KCNMB4, KRT12, PPIE, HSDL1, NSMF, FBXW12, HVCN1, LPCAT3, FABP7, KLF1, HSPA2, NFASC, MIB2, NPPC, CDK2, PTPN4, SI, ANO10, C2CD2, MAP2, MECOM, KLHL2, STX19, SQLE, MILR1, KSR1, PPP1R1A, ZNF672, SMIM24, GDF15, MXRA8, ZMYND8, CLDN10, PRAM1, BMX, AQP1, UBAC1, NUP160, TCF7L1, SPRR1A, GALM, CYP4F2, KISS1, CENPU, GOSR2, SERPINB3, BTBD1, PRSS2, HGFAC, TPD52L3, GAS7, DAB1, GPD1, RLBP1, CRAMP1, CTSG, NUPR1, KRT40, SERPINE1, IKZF4, MUSTN1, PCDHGA12, WWOX, LMF1, PRR9, MSH6, PLEKHO1, SERPINB10, LCN2, PRPSAP2, DOCK10, TBC1D7, GGPS1, LRRC26, IDO1, UBALD2, IGFBP1, PEX5L, SERPINE2, FBXL16, EIF2AK3, LPXN, CHN2, GTPBP3, VWA1, BHLHA15, TFF1, RAB5A, APLF, CHGA, BCAR1, CYS1, IRAG2, LRRC59, RDH14, ZNF326, IRF2, PLA2G2A, GSDME, BARX1, SLC67A2, FLG, MTSS1, L1CAM, BSN, SURF1, HECW2, SLC3A1, CXorf49, GRIP1, SUN2, BPI, PAK3, AKR1C4, NIPAL4, TAF6L, ABCB1, CDH17, PHTF2, ZNF467, SPIN4, MED19, ITM2A, GNAZ, AHI1, NAT2, ERI1, RGS19, REG4, PHLPP2, LRP2, ICMT, KMO, PRSS12, MFAP4, MYH7B, CFB, TRIB1, TFCP2L1, CPE, MYO1F, TSC2, TRIM5, ORMDL3, FABP3, TXNDC15, PTPRK, SEMA3D, LY6D, MYO15B, NOVA1, MYLK, ARMC9, SIGLEC5, SAMM50, SALL4, SCUBE3, NCCRP1, PDE1B, ASPH, SMTNL2, PTDSS2, MARK2, ZNF716, ARL4D, GLI4, SH2B3, HBG2

Column: 41467_2020_17336_MOESM10_ESM.xlsx-Random_forest_models-Proteins_involved_in_the_metabolism_of_5FU
Caption: from the same pathway context in particular cell lines (Fig. 3a, b; Supplementary Data **7**)  Supplementary Data 7
Genes (16): SLC29A1, UCK2, UPP1, AQP1, RRM1, ABCC3, DPYD, PPAT, ABCC4, UMPS, TK1, MMP12, UCK1, TYMP, TYMS, RRM2

Column: 41467_2020_17336_MOESM4_ESM.xlsx-CRC65_cell_lines-Subtypes_from_other_sources
Caption: Figure **1**  Supplementary Data 1
Genes (5): C3, C4A, C6, C5, C2

Column: 41467_2020_17336_MOESM11_ESM.xlsx-MoA_legend-Abbreviations
Caption: 140 from the lowest = 1 × 105.90 to the highest = 1 × 10**8**  Supplementary Data 8
Genes (88): RHO, GEMIN2, DOT1L, CSF1R, ABL1, MAPK14, IDH1, HIF1A, MAPK8, PPARG, PIK3CG, CDC7, CYP19A1, IMPDH2, PDGFRB, DDR1, PORCN, IGF1R, AKT1, BCL2, PRKCA, DNMT1, TNKS, KIT, PROM1, PHEX, SRC, PKM, ERG, WEE1, VEGFA, GSTP1, FYN, MET, PLK1, LDHA, ALK, SOAT1, HDAC9, PTK2B, MDM2, TEK, TIRAP, FAS, KMT5A, KDR, ATR, GSK3A, GART, EGFR, TGFB1, SYK, KLF4, SMO, NEDD8, ROS1, BRAF, GSK3B, MTOR, AGPAT2, CXCR4, ZHX2, PTK2, CTSB, EPHA4, RAD51, PIM1, PDK1, EZH2, BLOC1S3, MYC, FLT1, KIF11, PDE6D, EHMT2, ERBB2, CDH16, IDO1, AXL, MGLL, IL6, CTNNB1, HK2, LYN, AR, TWF1, AOX1, TLR8
